Source: Rummagene, which extracts columns of genes from supplementary tables. Genes are given as human symbols even where the study used another organism, and not in the table's order.

Genes (9): CGAS, IFNA1, IFNB1, IL6, IRF3, NFKB1, STING1, TBK1, TNF
Column: supplementary_file_bbae686.pdf-2-Unnamed_0

Genes (162): AARS1, ABCE1, ABI1, ACHE, ACVR2A, AKT1, APBB1, B2M, BCAT1, BCL10, BCL3, BRCA1, C2, CAPG, CARTPT, CCL11, CCL13, CCL19, CCL2, CCL22, CCL4, CCL5, CCL7, CCND2, CCND3, CCR1, CCR2, CCR5, CD1D, CD2, CD247, CD28, CD3D, CD3E, CD3G, CD4, CD40, CD40LG, CD47, CD7, CD74, CD79A, CD80, CD86, CD8A, CD8B, CD96, CDKN2A, CFP, CRTAM, CSF1, CSK, CTSS, CXCL13, CXCL9, CXCR3, DARS1, DEGS1, DYRK3, EGFR, EIF3A, EIF3D, EIF3J, EIF4G3, EIF5A, ELANE, ELF4, EREG, ETS1, F2, F2R, FAS, FASLG, FCGR2B, FGR, FLNA, FYB1, GALNT1, GBP2, GCNT1, GLMN, GPR65, GZMA, GZMB, HCLS1, HDAC9, HIF1A, HLA-A, HLA-DMA, HLA-DMB, HLA-DOA, HLA-DOB, HLA-DQA1, HLA-DRA, HLA-E, HLA-G, ICAM1, ICOSLG, IFNAR2, IFNG, IFNGR1, IFNGR2, IGSF6, IKBKB, IL10, IL11, IL12A, IL12B, IL12RB1, IL13, IL15, IL16, IL18, IL18RAP, IL1B, IL2, IL27RA, IL2RA, IL2RB, IL2RG, IL4, IL4R, IL6, IL7, IL9, INHBA, INHBB, IRF4, IRF7, IRF8, ITGAL, ITGB2, ITK, JAK2, KLRD1, KRT1, LCK, LCP2, LIF, LTB, LY75, LY86, LYN, MAP3K7, MAP4K1, MBL2, MMP9, MRPL3, MTIF2, NCF4, NCK1, NCR1, NLRP3, NME1, NOS2, NPM1, PF4, PRF1, PRKCB, PRKCG, PSMB10, PTPN6
Column: supplementary_file_bbae686.pdf-2-Unnamed_1

Genes (161): ADD1, AIFM3, ANKH, ANXA1, APP, ATF3, AVPR1A, BAX, BCAP31, BCL10, BCL2L1, BCL2L10, BCL2L11, BCL2L2, BGN, BID, BIK, BIRC3, BMF, BMP2, BNIP3L, BRCA1, BTG2, BTG3, CASP1, CASP2, CASP3, CASP4, CASP6, CASP7, CASP8, CASP9, CAV1, CCNA1, CCND1, CCND2, CD14, CD2, CD38, CD44, CD69, CDC25B, CDK2, CDKN1A, CDKN1B, CFLAR, CLU, CREBBP, CTH, CTNNB1, CYLD, DAP, DAP3, DCN, DDIT3, DFFA, DIABLO, DNAJA1, DNAJC3, DNM1L, DPYD, EBP, EGR3, EMP1, ENO2, ERBB2, ERBB3, EREG, ETF1, F2, F2R, FAS, FASLG, FDXR, FEZ1, GADD45A, GADD45B, GCH1, GNA15, GPX1, GPX3, GPX4, GSN, GSR, GSTM1, GUCY2D, H1-0, HGF, HMGB2, HMOX1, HSPB1, IER3, IFITM3, IFNB1, IFNGR1, IGF2R, IGFBP6, IL18, IL1A, IL1B, IL6, IRF1, ISG20, JUN, KRT18, LEF1, LGALS3, LMNA, LUM, MADD, MCL1, MGMT, MMP2, NEDD9, NEFH, PAK1, PDCD4, PDGFRB, PEA15, PLAT, PLCB2, PLPPR4, PMAIP1, PPP2R5B, PPP3R1, PPT1, PRF1, PSEN1, PSEN2, PTK2, RARA, RELA, RETSAT, RHOB, RHOT2, RNASEL, ROCK1, SAT1, SATB1, SC5D, SLC20A1, SMAD7, SOD1, SOD2, SPTAN1, SQSTM1, TAP1, TGFB2, TGFBR3, TIMP1, TIMP2, TIMP3, TNF, TNFRSF12A, TNFSF10, TOP2A, TSPO, TXNIP, VDAC2, WEE1, XIAP
Column: supplementary_file_bbae686.pdf-2-Unnamed_2

Genes (162): ABCB1, ADAM19, AGER, AHCY, AHNAK, AHR, ALCAM, AMACR, ANXA4, APLP1, ARL4A, BATF, BATF3, BCL2, BCL2L1, BHLHE40, BMP2, BMPR2, CA2, CAPG, CAPN3, CASP3, CCND2, CCND3, CCNE1, CCR4, CD44, CD48, CD79B, CD81, CD83, CD86, CDC42SE2, CDC6, CDCP1, CDKN1C, CISH, CKAP4, COCH, COL6A1, CSF1, CSF2, CST7, CTLA4, CTSZ, CXCL10, CYFIP1, DCPS, DENND5A, DHRS3, DRC1, ECM1, EEF1AKMT1, EMP1, ENO3, ENPP1, EOMES, ETFBKMT, ETV4, F2RL2, FAH, FGL2, FLT3LG, FURIN, GABARAPL1, GADD45B, GALM, GATA1, GBP4, GLIPR2, GPR65, GPR83, GPX4, GSTO1, GUCY1B1, HIPK2, HK2, HOPX, HUWE1, HYCC2, ICOS, IFITM3, IFNGR1, IGF1R, IGF2R, IKZF2, IKZF4, IL10, IL10RA, IL13, IL18R1, IL1R2, IL2RA, IL2RB, IL33R, IL3RA, IL4R, IRF4, IRF6, IRF8, ITGA6, ITGAE, ITGAV, ITIH5, KLF6, LCLAT1, LIF, LRIG1, LRRC8C, LTB, MAFF, MAP3K8, MAP6, MAPKAPK2, MUC1, MXD1, MYC, MYO1C, MYO1E, NCOA3, NCS1, NDRG1, NFIL3, NFKBIZ, NOP2, NRP1, NT5E, ODC1, P2RX4, P4HA1, PDCD2L, PENK, PHLDA1, PHTF2, PIM1, PLAGL1, PLEC, PLIN2, PLPP1, PLSCR1, PNP, POU2F1, PRAF2, PRKCH, PRNP, PTCH1, PTGER2, PTH1R, PTRH2, PUS1, RABGAP1L, RGS16, RHOB, RHOH, RNH1, RORA, RRAGD, S100A1, SCN9A, SELL, SELP, SERPINB6
Column: supplementary_file_bbae686.pdf-2-Unnamed_3

Genes (162): ABCA1, ABI1, ACVR1B, ACVR2A, ADGRE1, ADM, ADORA2B, ADRM1, AHR, APLNR, AQP9, ATP2A2, ATP2B1, ATP2C1, AXL, BDKRB1, BEST1, BST2, BTG2, C3AR1, C5AR1, CALCRL, CCL17, CCL2, CCL20, CCL22, CCL24, CCL5, CCL7, CCR7, CCRL2, CD14, CD40, CD48, CD55, CD69, CD70, CD82, CDKN1A, CHST2, CLEC5A, CMKLR1, CSF1, CSF3, CSF3R, CX3CL1, CXCL10, CXCL11, CXCL6, CXCL8, CXCL9, CXCR6, CYBB, DCBLD2, EBI3, EDN1, EIF2AK2, EMP3, EREG, F3, FFAR2, FPR1, FZD5, GABBR1, GCH1, GNA15, GNAI3, GP1BA, GPC3, GPR132, GPR183, HAS2, HBEGF, HIF1A, HPN, HRH1, ICAM1, ICAM4, ICOSLG, IFITM1, IFNAR1, IFNGR2, IL10, IL10RA, IL12B, IL15, IL15RA, IL18, IL18R1, IL18RAP, IL1A, IL1B, IL1R1, IL2RB, IL4R, IL6, IL7R, INHBA, IRAK2, IRF1, IRF7, ITGA5, ITGB3, ITGB8, KCNA3, KCNJ2, KCNMB2, KIF1B, KLF6, LAMP3, LCK, LCP2, LDLR, LIF, LPAR1, LTA, LY6E, LYN, MARCO, MEFV, MEP1A, MET, MMP14, MSR1, MXD1, MYC, NAMPT, NDP, NFKB1, NFKBIA, NLRP3, NMI, NMUR1, NOD2, NPFFR2, OLR1, OPRK1, OSM, OSMR, P2RX4, P2RX7, P2RY2, PCDH7, PDE4B, PDPN, PIK3R5, PLAUR, PROK2, PSEN1, PTAFR, PTGER2, PTGER4, PTGIR, PTPRE, PVR, RAF1, RASGRP1, RELA, RGS1, RGS16, RHOG, RIPK2
Column: supplementary_file_bbae686.pdf-2-Unnamed_4

Genes (162): ABCB1, ACE, ADAM17, ADAM8, ADAMDEC1, ADGRA2, ADGRL4, AKAP12, AKT2, ALDH1A2, ALDH1A3, AMMECR1, ANGPTL4, ANKH, ANO1, ANXA10, APOD, ARG1, ATG10, AVL9, BIRC3, BMP2, BPGM, BTBD3, BTC, C3AR1, CA2, CAB39L, CBL, CBR4, CBX8, CCL20, CCND2, CCSER2, CD37, CDADC1, CFB, CFH, CFHR2, CIDEA, CLEC4A, CMKLR1, CPE, CROT, CSF2, CSF2RA, CTSS, CXCL10, CXCR4, DCBLD2, DNMBP, DOCK2, DUSP6, EMP1, ENG, EPB41L3, EPHB2, EREG, ERO1A, ETS1, ETV1, ETV4, ETV5, EVI5, F13A1, F2RL1, FBXO4, FCER1G, FGF9, FLT4, FUCA1, G0S2, GABRA3, GADD45G, GALNT3, GFPT2, GLRX, GNG11, GPNMB, GPRC5B, GUCY1A1, GYPC, H2BC3, HBEGF, HDAC9, HKDC1, HOXD11, HSD11B1, ID2, IGF2, IGFBP3, IKZF1, IL10RA, IL1B, IL2RG, IL33, IL36R, IL7R, INHBA, IRF8, ITGA2, ITGB2, ITGBL1, JUP, KCNN4, KIF5C, KLF4, LAPTM5, LAT2, LCP1, LIF, LY96, MAFB, MALL, MAP3K1, MAP4K1, MAP7, MMD, MMP10, MMP11, MMP9, MPZL2, MTMR10, MYCN, NAP1L2, NGF, NIN, NR0B2, NR1H4, NRP1, PCP4, PCSK1N, PDCD1LG2, PECAM1, PEG3, PIGR, PLAT, PLAU, PLAUR, PLEK2, PLVAP, PPBP, PPP1R15A, PRDM1, PRELID3B, PRKG2, PRRX1, PSMB8, PTBP2, PTCD2, PTGS2, PTPRR, RABGAP1L, RBM4, RBP4, RELN, RETN, RGS16, SATB1, SCG3, SCG5, SCN1B
Column: supplementary_file_bbae686.pdf-2-Unnamed_5

Genes (162): ABCA1, ACKR3, AREG, ATF3, ATP2B1, B4GALT1, B4GALT5, BCL2A1, BCL3, BCL6, BHLHE40, BIRC2, BIRC3, BMP2, BTG1, BTG2, BTG3, CCL2, CCL20, CCL4, CCL5, CCN1, CCND1, CCNL1, CCRL2, CD44, CD69, CD80, CD83, CDKN1A, CEBPB, CEBPD, CFLAR, CLCF1, CSF1, CSF2, CXCL1, CXCL10, CXCL11, CXCL2, CXCL3, CXCL6, DENND5A, DNAJB4, DRAM1, DUSP1, DUSP2, DUSP4, DUSP5, EDN1, EFNA1, EGR1, EGR2, EGR3, EHD1, EIF1, ETS2, F2RL1, F3, FJX1, FOS, FOSB, FOSL1, FOSL2, FUT4, G0S2, GADD45A, GADD45B, GCH1, GEM, GFPT2, GPR183, HBEGF, HES1, ICAM1, ICOSLG, ID2, IER2, IER3, IER5, IFIH1, IFIT2, IFNGR2, IL12B, IL15RA, IL18, IL1A, IL1B, IL23A, IL6, IL6ST, IL7R, INHBA, IRF1, IRS2, JAG1, JUN, JUNB, KDM6B, KLF10, KLF2, KLF4, KLF6, KLF9, KYNU, LAMB3, LDLR, LIF, LITAF, MAFF, MAP2K3, MAP3K8, MARCKS, MCL1, MSC, MXD1, MYC, NAMPT, NFAT5, NFE2L2, NFIL3, NFKB1, NFKB2, NFKBIA, NFKBIE, NINJ1, NR4A1, NR4A2, NR4A3, OLR1, PANX1, PDE4B, PDLIM5, PER1, PFKFB3, PHLDA1, PHLDA2, PLAU, PLAUR, PLEK, PLK2, PLPP3, PMEPA1, PNRC1, PPP1R15A, PTGER4, PTGS2, PTPRE, PTX3, RCAN1, REL, RELA, RELB, RHOB, RIGI, RIPK2, RNF19B, SAT1, SDC4, SERPINB2, SERPINB8, SERPINE1
Column: supplementary_file_bbae686.pdf-2-Unnamed_6

Genes (87): A2M, ACVR1B, ACVRL1, BAK1, CBL, CCL7, CCR1, CD14, CD36, CD38, CD44, CD9, CNTFR, CRLF2, CSF1, CSF2, CSF2RA, CSF2RB, CSF3R, CXCL1, CXCL10, CXCL11, CXCL13, CXCL3, CXCL9, DNTT, EBI3, FAS, GRB2, HAX1, HMOX1, IFNAR1, IFNGR1, IFNGR2, IL10RB, IL12RB1, IL13RA1, IL15RA, IL17RA, IL17RB, IL18R1, IL1B, IL1R1, IL1R2, IL2RA, IL2RG, IL3RA, IL4R, IL6, IL6ST, IL7, IL9R, INHBE, IRF1, IRF9, ITGA4, ITGB3, JUN, LEPR, LTB, LTBR, MAP3K8, MYD88, OSMR, PDGFC, PF4, PIK3R5, PIM1, PLA2G2A, PTPN1, PTPN11, PTPN2, REG1A, SOCS1, SOCS3, STAM2, STAT1, STAT2, STAT3, TGFB1, TLR2, TNF, TNFRSF12A, TNFRSF1A, TNFRSF1B, TNFRSF21, TYK2
Column: supplementary_file_bbae686.pdf-2-Unnamed_7

Genes (37): RARS1, RIPK2, RPL39, RPL3L, RPL9, RPS19, RPS3A, RPS9, SIT1, SOCS1, SOCS5, SPI1, SRGN, ST8SIA4, STAB1, STAT1, STAT4, TAP1, TAP2, TAPBP, TGFB1, TGFB2, THY1, TIMP1, TLR1, TLR2, TLR3, TLR6, TNF, TPD52, TRAF2, TRAT1, UBE2D1, UBE2N, WARS1, WAS, ZAP70
Column: supplementary_file_bbae686.pdf-3-PTPRC

Genes (36): SH3BGRL2, SHE, SLC1A5, SLC29A2, SLC2A3, SLC39A8, SMPDL3A, SNX14, SNX9, SOCS1, SOCS2, SPP1, SPRED2, SPRY4, ST3GAL4, SWAP70, SYNGR2, SYT11, TGM2, TIAM1, TLR7, TNFRSF18, TNFRSF1B, TNFRSF21, TNFRSF4, TNFRSF8, TNFRSF9, TNFSF10, TNFSF11, TRAF1, TTC39B, TWSG1, UCK2, UMPS, WLS, XBP1
Column: supplementary_file_bbae686.pdf-3-SERPINC1

Genes (37): ROS1, RTP4, SCARF1, SCN1B, SELE, SELENOS, SELL, SEMA4D, SERPINE1, SGMS2, SLAMF1, SLC11A2, SLC1A2, SLC28A2, SLC31A1, SLC31A2, SLC4A4, SLC7A1, SLC7A2, SPHK1, SRI, STAB1, TACR1, TACR3, TAPBP, TIMP1, TLR1, TLR2, TLR3, TNFAIP6, TNFRSF1B, TNFRSF9, TNFSF10, TNFSF15, TNFSF9, TPBG, VIP
Column: supplementary_file_bbae686.pdf-3-RNF144B

Genes (37): SEMA3B, SERPINA3, SLPI, SNAP25, SNAP91, SOX9, SPARCL1, SPON1, SPP1, SPRY2, ST6GAL1, STRN, TFPI, TLR8, TMEM100, TMEM158, TMEM176A, TMEM176B, TNFAIP3, TNFRSF1B, TNNT2, TOR1AIP2, TPH1, TRAF1, TRIB1, TRIB2, TSPAN1, TSPAN13, TSPAN7, USH1C, USP12, VWA5A, WDR33, WNT7A, YRDC, ZNF277, ZNF639
Column: supplementary_file_bbae686.pdf-3-SDCCAG8

Genes (37): SIK1, SLC16A6, SLC2A3, SLC2A6, SMAD3, SNN, SOCS3, SOD2, SPHK1, SPSB1, SQSTM1, STAT5A, TANK, TAP1, TGIF1, TIPARP, TLR2, TNC, TNF, TNFAIP2, TNFAIP3, TNFAIP6, TNFAIP8, TNFRSF9, TNFSF9, TNIP1, TNIP2, TRAF1, TRIB1, TRIP10, TSC22D1, TUBB2A, VEGFA, YRDC, ZBTB10, ZC3H12A, ZFP36
Column: supplementary_file_bbae686.pdf-3-SGK1

Paper: PMC11695900
